Gene lists read by software from the paper's tables and supplementary files (Rummagene). Names were converted to human gene symbols, whatever the organism studied; row order is not kept.

Genes (21): DHTKD1 ELK3 HACE1 CELF2 UCMA SYBU KIF26A CASP1 CDK17 RNF152 C14orf180 CAPN1 CARD8 MSANTD1 DTX4 DPP10 CUBN ZCCHC8 CNTNAP5 TTK HGFAC
Column: EVA-15-523-s007.docx-0-Gene-symbol
Caption: thirteen, and eleven genes were annotated corresponding to BW, TL, and BD, respectively (Table **S2**)  Table S2  Click here for additional data file

Paper: PMC9046763
